Paper: PMC6995798
Source: Rummagene, which extracts columns of genes from supplementary tables. Genes are given as human symbols even where the study used another organism, and not in the table's order.

Column: 40345_2019_170_MOESM7_ESM.docx-0-Gene
Caption: of guide genes were found by HumanNet-XC (Additional file 6: Table S5, Additional file **7**)  Additional file 7: Table S6. List of the guide genes identified by HumanNet-XC analysis
Genes (53): GLT8D1, DLG2, RBM4, CYCS, TM9SF3, RGS17, RBM4B, ITIH4, RHEBL1, CTDSPL, WDR76, HNRNPAB, EIF4A1, CACNA2D2, RHOD, FHIT, KMT2E, NEK4, MOBP, PBRM1, ANKRD36, PRKAG1, WNT1, RCE1, CACNA2D3, HDAC2, PATL2, RBM14, CCSER1, TENM4, OPRM1, ARF3, CCDC88A, APPBP2, SYNE1, CNNM4, JRKL, DDX23, RBM14-RBM4, GOLGA4, RPL41, CCDC170, SPCS1, ITIH3, GIPC2, KMT2D, CADPS, TFB1M, EID1, WNT10B, IPCEF1, TRANK1, LMAN2L

Column: 40345_2019_170_MOESM7_ESM.docx-0-Connected_Queried_Genes
Caption: of guide genes were found by HumanNet-XC (Additional file 6: Table S5, Additional file **7**)  Additional file 7: Table S6. List of the guide genes identified by HumanNet-XC analysis
Genes (12): KMT2E, WNT1, ITIH4, GLT8D1, ITIH3, SPCS1, RBM4, CACNA2D3, WNT10B, KMT2D, RBM14, CACNA2D2

Column: 40345_2019_Article_170.nxml--Gene
Caption: After comparing GWAS dataset **1**  List of the top 20 common target genes shared by of BD GWAS dataset 1 and dataset 2SNPIPCEF1OPRM1SYNE1RGS17TFB1MCCDC170ENSG00000235652HDAC2KMT2DENSG00000258101RHEBL1ENSG00000257346PRKAG1ENSG00000257913VPRBPITIH3ENSG00000272822RNU6-940PWNT1LMAN2L
Genes (14): TFB1M, DCAF1, CCDC170, RGS17, OPRM1, SYNE1, PRKAG1, WNT1, ITIH3, LMAN2L, KMT2D, RHEBL1, IPCEF1, HDAC2

Column: 40345_2019_170_MOESM3_ESM.docx-0-Gene
Caption: target genes for CIRs and 21 common target genes for lncRNAs, respectively (Additional file **3**)  Additional file 3: Table S3. List of the common target genes shared by BD GWAS dataset 1 and dataset 2
Genes (59): RBM4B, IPCEF1, EIF4A1, GLT8D1, SYNE1, TENM4, CTDSPL, ARF3, CCDC88A, TFB1M, STMP1, CCDC170, CCSER1, GPR176, OPRM1, KMT2E, RBM14-RBM4, RCE1, WNT10B, RPL41, TRANK1, ITIH4, FHIT, ADGRL2, HNRNPAB, CACNA2D2, HDAC2, PRKAG1, RGS17, GIPC2, PBRM1, NEK4, CNNM4, KMT2D, WDR76, JRKL, CACNA2D3, CYCS, RBM4, MOBP, LMAN2L, EID1, RHOD, RBM14, GOLGA4, DCAF1, CADPS, WNT1, UQCC5, OGA, APPBP2, ITIH3, TM9SF3, DLG2, PATL2, DDX23, ANKRD36, RHEBL1, SPCS1
